Source: Rummagene, which extracts columns of genes from supplementary tables. Genes are given as human symbols even where the study used another organism, and not in the table's order.

Genes (56): TET2, AURKA, FTSJ3, SLC25A46, DDX10, URI1, MLH1, ERBB2, MED1, ZNF264, IGF2BP2, YTHDF3, TOP2A, NCKAP1, JAK3, PTPN13, FGFR2, DHX9, EDEM2, TACC2, BICC1, CDK12, SI, NRAS, ABL1, RARA, KIAA0825, PTEN, RAD50, SIPA1L3, NPAT, ATP6AP1, ABL2, ARHGAP32, CCDC6, MSL1, RUNX1, DDR1, ATM, MET, MSI2, FGFR1, NF1, SRC, BBS2, MAPK8, NPM1, MYO1B, NUCLEOLIN, FAT1, GSDMD, LGSN, NRAP, NRG1, TP53, GSK3B
Column: ccr-24-1233_supplementary_tables_1_-_8_suppts1.xlsx-Table_S1-Unnamed_5

Genes (62): FGFR1, ERBB2, SIPA1L3, BCAS2, NHERF1, NRAP, RPN2, ATM, GABPB1, AURKC, DUOX2, DBN1, MBD2, SEC24B, RUFY1, MPDU1, RAD51C, MAPKAP1, ABL2, LGSN, MLH1, MET, TACC2, CDK12, NSD3, MTCL2, RASEF, REV1, JUP, JUND, BARD1, CCDC6, RBPMS, TET2, TOP2A, C8orf33, NPM1, ST7, TSC2, NRAS, ATR, STAG2, PAN3, MDM2, FGFR2, NPAT, STARD3, NF1, BICC1, ALPK1, LPP, PTPN11, TNS1, JAK1, AFF4, KMT2A, FAT1, NUCLEOLIN, NUMB, COL6A1, MTSS2, SND1
Column: ccr-24-1233_supplementary_tables_1_-_8_suppts1.xlsx-Table_S1-Unnamed_8

Genes (82): NOTCH2, CHEK2, GNA11, CYSLTR2, RARA, FANCM, RAD50, ATRIP, NRAS, FGFR2, MAP2K4, SMARCB1, BRAF, PTCH1, BRCA2, FZR1, CCND1, SF3B1, MTAP, BAP1, FANCG, PIK3R1, RIF1, RB1, FANCC, FANCL, FANCA, ARID1B, FGF4, CHTF8, PPP2R1A, XRCC2, FAT1, FLT4, SETD2, CHEK1, ARID1A, RET, ATRX, POLE, CDKN2B, SDHB, IDH1, CCNE1, STAG2, TP53, ATM, CDK12, MLH1, MET, ARID2, EMSY, NTRK1, RAD17, POLD1, MAD2L2, RAD54L, FANCD2, PALB2, IDH2, SDHD, MAP2K2, VHL, ERBB2, MDM2, KRAS, AXL, RAD51B, NF2, PIK3CA, MAP3K1, AR, TOP2A, FGF19, MRE11, FGF3, MYC, CDKN2A, PTEN, FBXW7, TET2, RAF1
Column: ccr-24-1233_supplementary_tables_1_-_8_suppts1.xlsx-Table_S4-Unnamed_1

Genes (190): MTAP, FGFR4, BCL6, MYD88, FGFR3, FZR1, CDKN2C, RSPO2, GNA11, PIK3CD, ROS1, RET, BRAF, FANCM, NTRK3, CCND1, FANCL, BAP1, MAP2K2, FGF23, MAP3K1, CDK4, BRCA2, DDR2, PTCH1, PLCG2, EPHB4, EMSY, BRCA1, EPCAM, POLE, FBXW7, FGF10, REV3L, SH2B3, NTRK1, MUSK, ROR1, MTOR, ARID1A, NRAS, RAD54B, CSF3R, PIK3CA, FOXO1, RUNX1, ATR, SRSF2, FANCD2, IL7R, AKT3, IDH1, JAK2, GNAQ, SDHB, MAPK1, CSF1R, KMT2A, EPHB1, CCND2, RAF1, BCL2, ATRIP, FGFR1, SMARCB1, AXL, MYC, TSC2, FYN, STAG2, CDKN2A, CHEK1, RNASEH2B, SETD2, MET, VHL, RB1, IDH2, NF2, AR, PARP1, MAP2K4, WWTR1, AKT2, CEBPA, CHEK2, NOTCH2, AURKB, SYK, RICTOR, FANCA, TEK, EPHA3, NF1, CCN6, FANCC, RARA, CDKN2B, NRG1, DOT1L, TET2, CCKAR, MYCN, EPHA7, NUP98, EZH2, CIC, PTPN11, ARAF, FGF3, FGF6, FANCG, CYSLTR2, SHLD2, NBN, FLT4, ALK, TOP2A, BARD1, KIT, MLH1, SDHD, CHTF8, ZNF384, SDHA, RAD51B, MPL, AKT1, SDHC, SHLD1, FAT1, SMO, FGF19, CDK19, XRCC2, CDKN1B, PIK3R1, U2AF1, NOTCH3, LYN, NOTCH4, MYCL, PDGFB, ELOC, SMARCA4, POLD1, RIF1, CDK8, ATM, RSPO3, CDK12, BTK, NTRK2, PDGFRB, JAK1, TP53, TERT, ARID1B, EPHA5, ERBB2, RNF43, YAP1, CCR4, PTEN, CCNE1, MAD2L2, KDR, FGFR2, FLT1, PPP2R1A, CBL, FGF4, SF3B1, NPM1, ATRX, DDX41, ESR1, MRE11, BAX, ARID2, FLT3, MDM2, FH, PDGFRA, RYK, RAD50, RAD54L, KRAS, RAD17, PALB2
Column: ccr-24-1233_supplementary_tables_1_-_8_suppts1.xlsx-Table_S5-Unnamed_1

Genes (144): RAD50, FLT1, MAP3K1, CDK8, ERBB3, CCND1, BARD1, CDK4, CCND2, FLT4, FANCE, MTOR, AR, CSF3R, PTCH1, BCL6, NOTCH3, IDH1, BRCA2, RARA, FBXW7, ASXL1, MSH6, PIK3CB, MEN1, ARAF, FGFR4, FANCF, CCNE1, SDHC, BAP1, FGF19, CHEK2, SMO, MAP2K1, EPHB1, PARP1, SRC, CDKN2B, TP53, FAT1, ARID2, NTRK3, MET, EZH2, RAF1, PMS2, SETD2, AURKB, MAP2K4, JAK1, IGF1R, TERT, CIC, BTK, SDHA, MTAP, SF3B1, CCND3, RICTOR, KDR, RNF43, DOT1L, CALR, ATR, PTPN11, PDGFRB, VEGFA, BRAF, ESR1, MYC, ABL2, NTRK2, ATRX, FLT3, FGF4, KIT, RAD51, PIK3CA, FANCA, MDM2, EPHA7, MLH1, JAK2, PLCG2, SMARCB1, ROS1, TSC1, ALK, NF2, NTRK1, FGFR2, FANCD2, KEAP1, CARD11, ARID1B, AKT2, MDM4, CHEK1, FH, LYN, POLE, NOTCH2, STK11, AKT3, NOTCH1, PTEN, BRCA1, ATM, JAK3, FGFR1, TOP2A, RAD51B, CDK6, FGF3, RB1, IDH2, BRIP1, TET2, PIK3R1, EPCAM, TSC2, DNMT3A, MYD88, FGF6, CDK12, PDGFRA, EGFR, PALB2, CSF1R, FGFR3, CDKN2A, AXL, ARID1A, ERBB2, SMARCA4, KRAS, ABL1, DDR2, FANCC, NF1, NRAS, POLD1, TEK
Column: ccr-24-1233_supplementary_tables_1_-_8_suppts1.xlsx-Table_S6-Supplementary_Table_6_Frequency_of_actionable_alterations_on_clinical_testing_in_patients_with_and_without_PDX_development

Genes (250): CCDC80, COL5A1, OR10H3, SAT1, IGFBP5, POSTN, OR10Z1, TGFBI, PDYN, PDLIM3, IFIT3, PODN, A2M, MXRA8, BPIFB3, FOS, COL3A1, LUM, OR4X2, SLAIN1, KRT33B, OAF, OR7G2, NRBP2, FCGR2C, GPR34, MAGEB3, ESX1, MERTK, NNMT, IGSF6, ANKRD34C, HBA1, INHBA, ABCC9, COL10A1, OR6X1, SEMA3F, OR4K2, C1orf162, SNAI2, CCKBR, FCGR2A, COL5A2, CASR, NLRP8, FGL2, CSF3R, OR4D10, S100A8, NEXN, COL6A1, SGIP1, COL15A1, APOC1, PCOLCE, COL11A1, TIMP3, CNRIP1, LMOD1, SULF1, CHI3L1, BGN, OR10D3, DIO2, UMOD, MFAP4, MC2R, HBA2, CPED1, CXCL14, NID2, OR4D9, C11orf96, PRDM13, AIF1, KASH5, OR5A2, WFDC9, ITGB2, NPY2R, CALD1, HSF4, DEFB119, MS4A6A, CD14, OR8H3, CSF1R, L3HYPDH, ADGRL4, GPR139, MGP, OR11G2, PRELP, THBS2, STAB1, IGFBP7, ERG, DPEP2, SERPINA1, OR5AP2, PTGDS, PRAMEF12, OR2T1, ELSPBP1, PLVAP, APOE, PLTP, MAGEB4, OR10G3, SLC11A1, ISLR, COLEC12, OR5D14, GALNTL5, C1QTNF6, C1QA, VSIG4, ACTA2, LRRC32, SPPL2C, NHERF2, WFIKKN2, TPM2, OR5AU1, THY1, MS4A10, MRC1, OR4C16, OR4B1, NR1H3, FPR3, IDI1, PLXND1, SLC39A2, LAPTM5, TSPAN18, SLC18A3, PGGHG, NUPR1, CD34, SPARC, CLVS2, ADGRF5, FBLN2, OR5L2, CSNK1A1L, PCDH8, GPNMB, DEFB118, CPVL, SLC9A4, GPR149, C1QB, LHFPL6, IFI44L, OR5L1, AKR1E2, HAUS2, OR4K17, ANTXR1, MAFB, SERPINF1, TUBA4B, BCAS1, ANGPT2, DCN, ITGA1, MUC22, CCDC102B, OR8J1, RCN3, GIMAP4, OR5T1, OR4C15, USP29, HLA-DPB1, MAP1B, DUSP21, TLR4, EPB41L3, MAF, CD248, ADAMTS2, OR8K1, EFEMP2, IFITM1, CRYGA, FSTL4, SMOC2, COL4A2, SUSD2, COL1A1, PPP4R3C, LILRB2, C2, C1QC, PABPC1L, TAAR5, LGALS13, SERPING1, GREM1, OR4C3, SVEP1, COL1A2, FGF7, CYBB, CLEC14A, CASP14, CABP5, OR4K1, GGT5, SQLE, GPX6, CCDC63, TYROBP, KRTAP19-1, IGFBP4, GPR6, FNDC1, VN1R2, FCER1G, MSR1, MXRA5, OR8U1, COL6A3, SULT1C2, COL8A1, LST1, OR5A1, TNFSF13B, OR5B3, EDNRA, AEBP1, MMP12, SPARCL1, PREX2, CD163, SAMHD1, OR10K2, HOXB6, COL4A1, TREM2, KRT4, PDGFRB, LRP1, CPE, C3AR1, TGM5, KAT2A
Column: ccr-24-1233_supplementary_tables_1_-_8_suppts1.xlsx-Table_S8-Supplementary_Table_8_Differentially_expressed_genes_between_patients_and_PDXs

Paper: PMC11739782
